Paper: PMC8761019
Source: Rummagene, which extracts columns of genes from supplementary tables. Genes are given as human symbols even where the study used another organism, and not in the table's order.

Column: ACEL-21-e13541-s002.xlsx-DEGs-Unnamed_0
Caption: with 190 genes downregulated and 81 genes upregulated upon SLO treatment (Figure 5e; Table **S3**)  Table S3  Click here for additional data file
Genes (160): A2M, ACTN2, ADAMTS16, ADAMTS9, ADCY2, ARHGAP18, ARHGAP24, ATP8B4, B3GAT2, C1QL3, C1QL4, C3orf80, CALCRL, CCDC169, CD36, CDH13, CDH9, CHRFAM7A, CHRM5, CHRNA5, CLMP, CNTN6, COL19A1, CPNE4, CREG2, CRYBG3, CXCR4, DGKB, DGKG, DLC1, DUSP5, EGFL6, ENTPD3, EPCAM, ERBB4, ESRP1, ESRRG, FABP3, FAM81A, FGFR2, FNDC9, FREM2, FRMD7, FSTL5, FUT1, FZD6, GABRA1, GABRA4, GABRA5, GABRB2, GABRG1, GASK1B, GLRA3, GMDS, GNB4, GPR26, GRAMD2A, GRIK4, GRM5, GSTM4, HCN1, HDC, HLA-DRB1, HS3ST5, HSD17B14, HSF2BP, HTR2A, HTR2C, IGFBP5, IL13RA1, IL13RA2, IL1RAPL2, IQCJ-SCHIP1, KCNA1, KCNA4, KCNIP2, KCNJ5, KCNK9, KCNMB2, KCNQ5, KCTD8, LANCL3, LGI2, LHX8, LIPG, LONRF3, LRIG3, LRP2, MAL2, MAN1A1, MAOA, MASP1, MATK, MC4R, NDNF, NECAB1, NMU, NPNT, NPR3, NPY1R, NTS, OPCML, OPRK1, PCDH20, PDE1C, PDE3A, PDE7B, PDYN, PEG3, PFKFB2, PLPP3, PLPPR5, PNMA5, PNOC, PPARGC1A, PPARGC1B, PPFIBP2, PPP1R17, PPP1R1B, PRCD, PRLHR, PRLR, PTER, RASGRP3, RGPD1, RGS6, RGS8, RIT2, RXRG, SCGN, SEMA3D, SGPP2, SLC18A1, SLC27A2, SLC4A4, SLC6A11, SNX10, SOSTDC1, SOWAHA, SP6, SPINT1, SPOCK2, SPON1, SPP1, ST18, STAC, STAR, STARD13, SYNPR, SYTL5, TAFA1, THSD7B, TMEM117, TNNI1, TRHDE, VEGFC, VTCN1, ZNF385B, ZNF385D, ZNF804B

Column: ACEL-21-e13541-s002.xlsx-DEGs-Unnamed_1
Caption: with 190 genes downregulated and 81 genes upregulated upon SLO treatment (Figure 5e; Table **S3**)  Table S3  Click here for additional data file
Genes (161): A2M, ACTN2, ADAMTS16, ADAMTS9, ADCY2, ARHGAP18, ARHGAP24, ATP8B4, B3GAT2, C1QL3, C1QL4, C3orf80, CALCRL, CCDC169, CD36, CDH13, CDH9, CHRFAM7A, CHRM5, CHRNA5, CLMP, CNTN6, COL19A1, CPNE4, CREG2, CRYBG3, CXCR4, DGKB, DGKG, DLC1, DUSP5, EGFL6, ENTPD3, EPCAM, ERBB4, ESRP1, ESRRG, FABP3, FAM81A, FGFR2, FNDC9, FREM2, FRMD7, FSTL5, FUT1, FZD6, GABRA1, GABRA4, GABRA5, GABRB2, GABRG1, GASK1B, GLRA3, GMDS, GNB4, GPR26, GRAMD2A, GRIK4, GRM5, GSTM4, HCN1, HDC, HLA-DRB1, HS3ST5, HSD17B14, HSF2BP, HTR2A, HTR2C, IGFBP5, IL13RA1, IL13RA2, IL1RAPL2, IQCJ-SCHIP1, KCNA1, KCNA4, KCNIP2, KCNJ5, KCNK9, KCNMB2, KCNQ5, KCTD8, LANCL3, LGI2, LHX8, LIPG, LONRF3, LRIG3, LRP2, MAL2, MAN1A1, MAOA, MASP1, MATK, MC4R, NDNF, NECAB1, NMU, NPNT, NPR3, NPY1R, NTS, OPCML, OPRK1, PALM2AKAP2, PCDH20, PDE1C, PDE3A, PDE7B, PDYN, PEG3, PFKFB2, PLPP3, PLPPR5, PNMA5, PNOC, PPARGC1A, PPARGC1B, PPFIBP2, PPP1R17, PPP1R1B, PRCD, PRLHR, PRLR, PTER, RASGRP3, RGPD1, RGS6, RGS8, RIT2, RXRG, SCGN, SEMA3D, SGPP2, SLC18A1, SLC27A2, SLC4A4, SLC6A11, SNX10, SOSTDC1, SOWAHA, SP6, SPINT1, SPOCK2, SPON1, SPP1, ST18, STAC, STAR, STARD13, SYNPR, SYTL5, TAFA1, THSD7B, TMEM117, TNNI1, TRHDE, VEGFC, VTCN1, ZNF385B, ZNF385D, ZNF804B

Column: ACEL-21-e13541-s002.xlsx-DEGs-Unnamed_12
Caption: with 190 genes downregulated and 81 genes upregulated upon SLO treatment (Figure 5e; Table **S3**)  Table S3  Click here for additional data file
Genes (44): ADCK5, AEBP1, ARHGEF1, ARHGEF10, BCL2L2-PABPN1, BRICD5, CCDC78, CCDC85B, CDT1, CEBPB, CHAC1, H2AC13, H2AC16, H2AC17, H2AC4, H2AC7, H3C1, H3C10, H3C11, H3C13, H4C15, HELZ2, LIPE, LOC102724560, MAMDC4, MGAT2, MIB2, MXD3, NME3, NRARP, NUTM2E, PANX2, PIDD1, PRR7, RECQL4, RFX1, RHPN1, TFR2, THBS1, TLE6, TMEM121, TPGS1, UQCC3, ZNHIT2

Column: ACEL-21-e13541-s002.xlsx-DEGs-Unnamed_13
Caption: with 190 genes downregulated and 81 genes upregulated upon SLO treatment (Figure 5e; Table **S3**)  Table S3  Click here for additional data file
Genes (45): ADCK5, AEBP1, ARHGEF1, ARHGEF10, BCL2L2-PABPN1, BRICD5, CCDC78, CCDC85B, CDT1, CEBPB, CHAC1, H2AC13, H2AC16, H2AC17, H2AC19, H2AC4, H2AC7, H3C1, H3C10, H3C11, H3C13, H4C15, HELZ2, LIPE, MAMDC4, MGAT2, MIB2, MXD3, NME3, NPIPB3, NRARP, NUTM2E, PANX2, PIDD1, PRR7, RECQL4, RFX1, RHPN1, TFR2, THBS1, TLE6, TMEM121, TPGS1, UQCC3, ZNHIT2

Column: ACEL-21-e13541-s004.xlsx-Up_in_aged_brain-Ensembl
Caption: present in the gene list that are significantly modulated by age in PsychENCODE (Table **S4**)  Table S4  Click here for additional data file
Genes (331): ABHD8, ABR, ACOT7, ADGRA1, ADGRB2, ADGRL1, ADISSP, AGAP3, AGRN, AHDC1, ANKRD13B, AP2A1, ARHGAP33, ARHGDIA, ARID1A, ARX, ASPHD1, ATCAY, ATG101, ATN1, ATP5F1D, ATP6V0C, ATXN7L2, AZIN2, B4GALNT1, BBLN, BCAR1, BCL2L2-PABPN1, BCL9L, BCR, BRD4, BRPF3, BRSK1, BRSK2, BTBD2, C19orf53, CACNA1H, CACNG4, CACNG7, CAMSAP3, CARS1, CASKIN1, CBARP, CBX4, CBX6, CCDC124, CCDC85B, CDC20, CDK11B, CDK2AP2, CDK5R2, CELF3, CELSR1, CEP170B, CHAC1, CHERP, CHID1, CHPF, CIC, CIZ1, CKB, CLIP3, CLPTM1, CNOT3, CPTP, CRIP2, CTDNEP1, CTXN1, CYTH2, DBN1, DCHS1, DDRGK1, DGKZ, DHCR24, DLGAP3, DLGAP4, DLX2, DLX5, DLX6, DMWD, DPYSL4, DTX1, DUSP8, DVL3, DYRK1B, ECEL1, EEF1A2, EGR1, EIF1, ELAVL3, ELFN1, EOLA1, EPN1, ERF, EVI5L, FAM110A, FAM131A, FAM171A2, FAM222B, FASN, FBRS, FBRSL1, FBXL16, FBXL19, FHIP1B, FOXG1, FOXP4, FSCN1, GDAP1L1, GIT1, GNB2, GPR137, GPRIN1, GRIK5, GRINA, GRK2, H1-10, H2AC7, H2AX, H2BC15, HCFC1, HCN4, HDGFL2, HECTD3, HMGA1, HSPBP1, IER5L, INTS1, IQSEC1, IQSEC3, IRF2BPL, ISG20L2, ISLR2, ISYNA1, JAG2, JPH3, JUN, KCNC3, KCNQ2, KCTD13, KDELR1, KHSRP, KIF26A, KIF3C, KIFC2, KLHDC3, KLHL17, LIMD2, LIN37, LINGO1, LMTK3, LRFN1, LRFN3, LRFN4, LRRC47, LRRC4B, LZTS1, MAP3K10, MAPK8IP1, MARK2, MARK4, MAZ, MEGF8, MEIS3, MEN1, MEX3B, MFSD12, MGAT4B, MGRN1, MIDN, MIER2, MLLT1, MLST8, MMP15, MMP17, MNT, MRPL10, MSI1, MTSS2, MVD, NAA60, NACAD, NACC1, NCOR2, NICOL1, NLGN2, NOC4L, NOVA2, NPDC1, NRARP, NRSN2, NRXN2, NUMBL, NYAP1, OSBP2, PAF1, PAK4, PALM, PANX2, PARD6A, PCSK1N, PDK2, PDZD4, PIK3R2, PIP5K1C, PITPNM1, PLD3, PLPPR2, PLPPR3, PMPCA, PNPLA6, POLR2E, POLR2L, PPDPF, PPFIA3, PPP1R26, PPP1R9B, PPP6R1, PRCC, PRDM12, PRKCSH, PRR12, PRR7, PRRC2A, PTPRF, PTPRS, PUSL1, RAB11B, RAB3A, RAB40C, RAB4B, RAC3, RARA, RCOR2, REEP2, REXO1, RGMA, RGS12, RHBDD2, RIPOR1, RITA1, RNF123, RNF126, RNF145, RNF26, RNF44, RPL28, RPLP1, RPS16, RTL8C, RTN4R, RUNDC3A, SAC3D1, SAFB, SAMD1, SBK1, SCAF1, SEMA6B, SEMA6C, SEPTIN5, SETD1A, SETD1B, SGTA, SH2D3C, SH3GL1, SHANK1, SKI, SLC25A22, SLC25A23, SLC27A4, SLC29A4, SLC32A1, SLC7A5, SLC8A2, SMPD3, SNAPC2, SOX1, SOX12, SPATA2L, SPEG, SPINDOC, SPNS1, SPTBN2, SSBP3, SSBP4, ST3GAL2, STK40, STRN4, SUFU, SYT3, TBC1D17, TESK1, TLCD3B, TLE5, TLNRD1, TM7SF2, TMEM121, TMEM132A, TMEM184B, TMEM198, TMEM39B, TMEM59L, TMUB1, TOLLIP, TPGS1, TSPOAP1, TTBK1, TTYH3, TUBB3, UBALD1, UBALD2, UBE2S, UQCRHL, VEGFA, WBP2, WDR18, WIZ, XKR7, YARS1, YPEL1, YPEL3, ZBTB45, ZC3H4, ZMIZ1, ZMIZ2, ZNF362, ZNF503, ZNF513, ZNF580, ZNRD2, ZSWIM4

Column: ACEL-21-e13541-s004.xlsx-Up_in_aged_brain-Symbol
Caption: present in the gene list that are significantly modulated by age in PsychENCODE (Table **S4**)  Table S4  Click here for additional data file
Genes (335): ABHD8, ABR, ACOT7, ADGRA1, ADGRB2, ADGRL1, ADISSP, AGAP3, AGRN, AHDC1, ANKRD13B, AP2A1, ARHGAP33, ARHGDIA, ARID1A, ARX, ASPHD1, ATCAY, ATG101, ATN1, ATP5F1D, ATP6V0C, ATXN7L2, AZIN2, B4GALNT1, BBLN, BCAR1, BCL2L2-PABPN1, BCL9L, BCR, BRD4, BRPF3, BRSK1, BRSK2, BTBD2, C19orf53, CACNA1H, CACNG4, CACNG7, CAMSAP3, CARS1, CASKIN1, CBARP, CBX4, CBX6, CCDC124, CCDC85B, CDC20, CDK11B, CDK2AP2, CDK5R2, CELF3, CELSR1, CEP170B, CHAC1, CHERP, CHID1, CHPF, CIC, CIZ1, CKB, CLIP3, CLPTM1, CNOT3, CPTP, CRIP2, CTDNEP1, CTXN1, CYTH2, DBN1, DCHS1, DDRGK1, DGKZ, DHCR24, DLGAP3, DLGAP4, DLX2, DLX5, DLX6, DMWD, DPYSL4, DTX1, DUSP8, DVL3, DYRK1B, ECEL1, EEF1A2, EGR1, EIF1, ELAVL3, ELFN1, EOLA1, EPN1, ERF, EVI5L, FAM110A, FAM131A, FAM171A2, FAM222B, FASN, FBRS, FBRSL1, FBXL16, FBXL19, FHIP1B, FOXG1, FOXP4, FSCN1, GDAP1L1, GIT1, GNB2, GPR137, GPRIN1, GRIK5, GRINA, GRK2, H1-10, H2AC7, H2AX, H2BC15, HCFC1, HCN4, HDGFL2, HECTD3, HMGA1, HSPBP1, IER5L, INTS1, IQSEC1, IQSEC3, IRF2BPL, ISG20L2, ISLR2, ISYNA1, JAG2, JPH3, JUN, KCNC3, KCNQ2, KCTD13, KDELR1, KHSRP, KIF26A, KIF3C, KIFC2, KLHDC3, KLHL17, LIMD2, LIN37, LINGO1, LMTK3, LRFN1, LRFN3, LRFN4, LRRC47, LRRC4B, LZTS1, MAP3K10, MAPK8IP1, MARK2, MARK4, MAZ, MEGF8, MEIS3, MEN1, MEX3B, MFSD12, MGAT4B, MGRN1, MIDN, MIER2, MLLT1, MLST8, MMP15, MMP17, MNT, MRPL10, MSI1, MT-CYB, MT-ND1, MT-ND2, MT-ND4, MT-ND5, MTSS2, MVD, NAA60, NACAD, NACC1, NCOR2, NICOL1, NLGN2, NOC4L, NOVA2, NPDC1, NRARP, NRSN2, NRXN2, NUMBL, NYAP1, OSBP2, PAF1, PAK4, PALM, PANX2, PARD6A, PCSK1N, PDK2, PDZD4, PIK3R2, PIP5K1C, PITPNM1, PLD3, PLPPR2, PLPPR3, PMPCA, PNPLA6, POLR2E, POLR2L, PPDPF, PPFIA3, PPP1R26, PPP1R9B, PPP6R1, PRCC, PRDM12, PRKCSH, PRR12, PRR7, PRRC2A, PTPRF, PTPRS, PUSL1, RAB11B, RAB3A, RAB40C, RAB4B, RAC3, RARA, RCOR2, REEP2, REXO1, RGMA, RGS12, RHBDD2, RIPOR1, RITA1, RNF123, RNF126, RNF145, RNF26, RNF44, RPL28, RPLP1, RPS16, RTL8C, RTN4R, RUNDC3A, SAC3D1, SAFB, SAMD1, SBK1, SCAF1, SEMA6B, SEMA6C, SETD1A, SETD1B, SGTA, SH2D3C, SH3GL1, SHANK1, SKI, SLC25A22, SLC25A23, SLC27A4, SLC29A4, SLC32A1, SLC7A5, SLC8A2, SMPD3, SNAPC2, SOX1, SOX12, SPATA2L, SPEG, SPINDOC, SPNS1, SPTBN2, SSBP3, SSBP4, ST3GAL2, STK40, STRN4, SUFU, SYT3, TBC1D17, TESK1, TLCD3B, TLE5, TLNRD1, TM7SF2, TMEM121, TMEM132A, TMEM184B, TMEM198, TMEM39B, TMEM59L, TMUB1, TOLLIP, TPGS1, TSPOAP1, TTBK1, TTYH3, TUBB3, UBALD1, UBALD2, UBE2S, UQCRHL, VEGFA, WBP2, WDR18, WIZ, XKR7, YARS1, YPEL1, YPEL3, ZBTB45, ZC3H4, ZMIZ1, ZMIZ2, ZNF362, ZNF503, ZNF513, ZNF580, ZNRD2, ZSWIM4

Column: ACEL-21-e13541-s004.xlsx-Up_in_young_brain-Ensembl
Caption: present in the gene list that are significantly modulated by age in PsychENCODE (Table **S4**)  Table S4  Click here for additional data file
Genes (523): ABCE1, ACSL3, ADAM22, ADAMTS9, ADCY2, AGL, AHCYL1, AHR, AKAP12, ALCAM, ALKBH8, ANK2, ANK3, ANKEF1, ANKRD44, ANO5, AP5M1, ARAP2, ARHGAP18, ARHGAP24, ARHGAP28, ARHGAP29, ARL1, ARL4A, ARMCX5, ASAH1, ASCC3, ASPH, ATAD1, ATL3, ATP6V1A, ATP7A, ATP8A1, ATP8A2, ATP8B4, ATRX, B3GAT2, B3GLCT, BCAT1, BCKDHB, BCL2, BLOC1S6, BMP3, BPNT2, BTG1, C1QL4, CACNA1D, CACNA1E, CADM1, CADM2, CADPS2, CALCRL, CARMIL1, CASD1, CCDC148, CCDC50, CCDC88A, CCZ1B, CD47, CDC50A, CDH12, CDH18, CDH20, CDH9, CDK6, CDKL2, CEP126, CFAP221, CFAP97, CHL1, CHML, CHMP2B, CHODL, CHRM3, CHRM5, CIT, CLCN5, CLTC, CNTN1, CNTN5, CNTNAP3, CNTNAP3B, CNTNAP4, COL19A1, COX18, COX6C, CPE, CPEB2, CRISPLD1, CRYBG3, CSMD1, CSMD3, CSRNP3, CTPS2, CTSC, CXCR4, CYP51A1, DAAM1, DACH2, DARS1, DCHS2, DCLRE1A, DDAH1, DDX21, DGKB, DGKG, DGKI, DHX32, DIO3, DKK3, DLC1, DLG1, DLG2, DMD, DNAJC10, DNAJC3, DPH3, DPP10, DSC2, DSEL, DZIP3, EDEM3, EDIL3, EHHADH, EIF2AK2, EIF4E, ELAVL2, ELMOD2, ELOVL2, ENDOD1, ENPP4, EPHA4, EPHA7, EPRS1, EPS8, ERBB4, ERC1, ERMP1, ERO1A, ESRP1, ESRRG, ETFA, ETNK1, EXOC2, FAM133A, FAM169A, FAT4, FGF12, FGF14, FGFR2, FH, FLRT2, FNDC3B, FOXP2, FREM2, FRRS1L, FUT9, FZD3, FZD4, FZD6, GABRA2, GABRA4, GABRB2, GABRG1, GALC, GALNT13, GASK1B, GCA, GCSH, GFM1, GFRA1, GLRA3, GLS, GNRH1, GPM6B, GPR12, GPR155, GPR22, GPR63, GPR85, GPRIN3, GREB1L, GRIA2, GRID2, GRM5, GRM7, GTF2E1, GTF2F2, GUCY1A1, GUCY1A2, HACD3, HAS3, HECTD2, HIGD1A, HLA-DRB1, HLCS, HLTF, HOOK1, HS2ST1, HSD17B12, HSD17B4, HSF2BP, HSPA4L, IBTK, ICA1, ICA1L, ID4, IFIT5, IL13RA1, IL1RAP, IL6ST, IMPA1, IMPACT, INPP4B, INSM2, IPO8, IQCB1, IQCH, IRS4, ITGA6, KBTBD11, KBTBD7, KCNA2, KCNA4, KCND2, KCND3, KCNH5, KCNIP4, KCNJ2, KCNK10, KCTD12, KCTD16, KHDRBS3, KIDINS220, KIF13A, KIF21A, KITLG, KLHL3, KLHL5, L3MBTL3, LAMA3, LANCL3, LCORL, LIFR, LIMCH1, LIN28B, LIN7A, LIPG, LMBR1, LMBRD1, LMBRD2, LONRF3, LPAR4, LPGAT1, LPIN2, LPP, LRFN5, LRIG3, LRP12, LRP1B, LRP2, LRRC40, LRRC7, LRRN3, LRRTM3, LSAMP, MAGI3, MANEA, MAOA, MAP3K21, MARCHF1, MASP1, MATCAP2, MBTPS2, MC4R, MCF2L2, MCUR1, MDGA2, ME2, MGAT4A, MGAT4C, MGAT5, MGST3, MIPOL1, MPZL3, MRPL35, MRPL42, MTPAP, MTUS1, MYO1H, NAB1, NAE1, NALCN, NAP1L3, NAV3, NBN, NCR3LG1, NDC1, NDP, NDST3, NEBL, NECAB1, NHS, NLGN1, NME5, NNT, NR1D2, NR3C1, NRXN1, NT5DC3, NTRK2, OGFRL1, OPA1, OPRK1, OSGIN2, OXR1, PAK3, PAQR3, PATJ, PAWR, PCDH11X, PCDH9, PDE1A, PDE1C, PDE3A, PDE4B, PDGFC, PDZRN4, PEX11A, PFKFB2, PGAP1, PHACTR2, PI4K2B, PIK3R1, PIK3R3, PKIA, PKIB, PLOD2, PLPP3, PLPP6, PLXDC2, PLXNC1, POPDC1, POT1, PPARGC1A, PPARGC1B, PPFIBP2, PPIG, PPM1K, PPP1CB, PPP1R9A, PRCD, PRCP, PRKAA2, PRKAR2B, PRMT3, PRMT9, PRUNE2, PRXL2A, PSD3, PSMD10, PSMD14, PTCHD1, PTER, PTPRG, PTPRK, PUS7L, PXYLP1, PYGO1, PYROXD1, RAB11FIP2, RAB22A, RAB31, RAB9B, RABL3, RADX, RAP2C, RASAL2, RASGRP3, RASSF8, RBMS3, RCBTB1, REPS2, REV3L, RFC1, RFX5, RGPD1, RGS17, RIC3, RIMKLB, RIMS2, RIOK3, RIOX2, RIT1, RMDN1, RNF170, RNF180, RNF217, RORB, RUFY3, RUNDC3B, RYR2, SAMD12, SASH1, SCAI, SCAMP1, SCGN, SCN2A, SDC2, SEC23A, SEMA3A, SEMA3C, SEMA3D, SEMA6D, SESN3, SGK1, SH3BGRL, SHC3, SIDT1, SKIL, SLA, SLC11A2, SLC17A6, SLC18B1, SLC1A2, SLC25A13, SLC35B4, SLC4A10, SLC4A4, SLC4A8, SLC6A15, SLC7A14, SLC8A1, SLFN5, SLX4IP, SMARCA1, SMCHD1, SNRPE, SNTG1, SNX7, SORL1, SOSTDC1, SOX5, SOX6, SPINT1, SPP1, ST18, ST6GAL2, ST8SIA4, STAMBPL1, STAR, STARD13, STC1, STEEP1, STK32A, STXBP3, STXBP5L, STXBP6, STYX, SV2C, SYNE1, SYT16, TATDN3, TBC1D30, TDRD3, THSD7B, TLCD4, TMEM106B, TMEM117, TMEM168, TMOD2, TMTC1, TNS1, TOP2B, TOX, TRANK1, TRAPPC13, TRHDE, TRMT9B, TRPC5, TRPM3, TSHZ2, TTC13, TTC27, TTC39B, TWF1, UBE2E1, UBL3, UFM1, UNC13C, UNC5C, UNC5D, USP16, USP46, USP51, UTP15, UTRN, VBP1, VCAN, VWA5A, VWC2L, WDR12, WNK3, WWC2, XIAP, XK, XPNPEP1, XPR1, YES1, ZBTB6, ZBTB8A, ZC3H12C, ZDHHC2, ZFP82, ZFPM2, ZHX1, ZMAT4, ZNF365, ZNF518A, ZNF57, ZNF573, ZNF605, ZNG1E

Column: ACEL-21-e13541-s004.xlsx-Up_in_young_brain-Symbol
Caption: present in the gene list that are significantly modulated by age in PsychENCODE (Table **S4**)  Table S4  Click here for additional data file
Genes (523): ABCE1, ACSL3, ADAM22, ADAMTS9, ADCY2, AGL, AHCYL1, AHR, AKAP12, ALCAM, ALKBH8, ANK2, ANK3, ANKEF1, ANKRD44, ANO5, AP5M1, ARAP2, ARHGAP18, ARHGAP24, ARHGAP28, ARHGAP29, ARL1, ARL4A, ARMCX5, ASAH1, ASCC3, ASPH, ATAD1, ATL3, ATP6V1A, ATP7A, ATP8A1, ATP8A2, ATP8B4, ATRX, B3GAT2, B3GLCT, BCAT1, BCKDHB, BCL2, BLOC1S6, BMP3, BPNT2, BTG1, C1QL4, CACNA1D, CACNA1E, CADM1, CADM2, CADPS2, CALCRL, CARMIL1, CASD1, CCDC148, CCDC50, CCDC88A, CCZ1B, CD47, CDC50A, CDH12, CDH18, CDH20, CDH9, CDK6, CDKL2, CEP126, CFAP221, CFAP97, CHL1, CHML, CHMP2B, CHODL, CHRM3, CHRM5, CIT, CLCN5, CLTC, CNTN1, CNTN5, CNTNAP3, CNTNAP3B, CNTNAP4, COL19A1, COX18, COX6C, CPE, CPEB2, CRISPLD1, CRYBG3, CSMD1, CSMD3, CSRNP3, CTPS2, CTSC, CXCR4, CYP51A1, DAAM1, DACH2, DARS1, DCHS2, DCLRE1A, DDAH1, DDX21, DGKB, DGKG, DGKI, DHX32, DIO3, DKK3, DLC1, DLG1, DLG2, DMD, DNAJC10, DNAJC3, DPH3, DPP10, DSC2, DSEL, DZIP3, EDEM3, EDIL3, EHHADH, EIF2AK2, EIF4E, ELAVL2, ELMOD2, ELOVL2, ENDOD1, ENPP4, EPHA4, EPHA7, EPRS1, EPS8, ERBB4, ERC1, ERMP1, ERO1A, ESRP1, ESRRG, ETFA, ETNK1, EXOC2, FAM133A, FAM169A, FAT4, FGF12, FGF14, FGFR2, FH, FLRT2, FNDC3B, FOXP2, FREM2, FRRS1L, FUT9, FZD3, FZD4, FZD6, GABRA2, GABRA4, GABRB2, GABRG1, GALC, GALNT13, GASK1B, GCA, GCSH, GFM1, GFRA1, GLRA3, GLS, GNRH1, GPM6B, GPR12, GPR155, GPR22, GPR63, GPR85, GPRIN3, GREB1L, GRIA2, GRID2, GRM5, GRM7, GTF2E1, GTF2F2, GUCY1A1, GUCY1A2, HACD3, HAS3, HECTD2, HIGD1A, HLA-DRB1, HLCS, HLTF, HOOK1, HS2ST1, HSD17B12, HSD17B4, HSF2BP, HSPA4L, IBTK, ICA1, ICA1L, ID4, IFIT5, IL13RA1, IL1RAP, IL6ST, IMPA1, IMPACT, INPP4B, INSM2, IPO8, IQCB1, IQCH, IRS4, ITGA6, KBTBD11, KBTBD7, KCNA2, KCNA4, KCND2, KCND3, KCNH5, KCNIP4, KCNJ2, KCNK10, KCTD12, KCTD16, KHDRBS3, KIDINS220, KIF13A, KIF21A, KITLG, KLHL3, KLHL5, L3MBTL3, LAMA3, LANCL3, LCORL, LIFR, LIMCH1, LIN28B, LIN7A, LIPG, LMBR1, LMBRD1, LMBRD2, LONRF3, LPAR4, LPGAT1, LPIN2, LPP, LRFN5, LRIG3, LRP12, LRP1B, LRP2, LRRC40, LRRC7, LRRN3, LRRTM3, LSAMP, MAGI3, MANEA, MAOA, MAP3K21, MASP1, MATCAP2, MBTPS2, MC4R, MCF2L2, MCUR1, MDGA2, ME2, MGAT4A, MGAT4C, MGAT5, MGST3, MIPOL1, MPZL3, MRPL35, MRPL42, MTPAP, MTUS1, MYO1H, NAB1, NAE1, NALCN, NAP1L3, NAV3, NBN, NCR3LG1, NDC1, NDP, NDST3, NEBL, NECAB1, NHS, NLGN1, NME5, NNT, NR1D2, NR3C1, NRXN1, NT5DC3, NTRK2, OGFRL1, OPA1, OPRK1, OSGIN2, OXR1, PAK3, PAQR3, PATJ, PAWR, PCDH11X, PCDH9, PDE1A, PDE1C, PDE3A, PDE4B, PDGFC, PDZRN4, PEX11A, PFKFB2, PGAP1, PHACTR2, PI4K2B, PIK3R1, PIK3R3, PKIA, PKIB, PLOD2, PLPP3, PLPP6, PLXDC2, PLXNC1, POPDC1, POT1, PPARGC1A, PPARGC1B, PPFIBP2, PPIG, PPM1K, PPP1CB, PPP1R9A, PRCD, PRCP, PRKAA2, PRKAR2B, PRMT3, PRMT9, PRUNE2, PRXL2A, PSD3, PSMD10, PSMD14, PTCHD1, PTER, PTPRG, PTPRK, PUS7L, PXYLP1, PYGO1, PYROXD1, RAB11FIP2, RAB22A, RAB31, RAB9B, RABL3, RADX, RAP2C, RASAL2, RASGRP3, RASSF8, RBMS3, RCBTB1, REPS2, REV3L, RFC1, RFX5, RGPD1, RGS17, RIC3, RIMKLB, RIMS2, RIOK3, RIOX2, RIT1, RMDN1, RNF170, RNF180, RNF217, RORB, RUFY3, RUNDC3B, RYR2, SAMD12, SASH1, SCAI, SCAMP1, SCGN, SCN2A, SDC2, SEC23A, SEMA3A, SEMA3C, SEMA3D, SEMA6D, SESN3, SGK1, SH3BGRL, SHC3, SIDT1, SKIL, SLA, SLC11A2, SLC17A6, SLC18B1, SLC1A2, SLC25A13, SLC35B4, SLC4A10, SLC4A4, SLC4A8, SLC6A15, SLC7A14, SLC8A1, SLFN5, SLX4IP, SMARCA1, SMCHD1, SNRPE, SNTG1, SNX7, SOD2, SORL1, SOSTDC1, SOX5, SOX6, SPINT1, SPP1, ST18, ST6GAL2, ST8SIA4, STAMBPL1, STAR, STARD13, STC1, STEEP1, STK32A, STXBP3, STXBP5L, STXBP6, STYX, SV2C, SYNE1, SYT16, TATDN3, TBC1D30, TDRD3, THSD7B, TLCD4, TMEM106B, TMEM117, TMEM168, TMOD2, TMTC1, TNS1, TOP2B, TOX, TRANK1, TRAPPC13, TRHDE, TRMT9B, TRPC5, TRPM3, TSHZ2, TTC13, TTC27, TTC39B, TWF1, UBE2E1, UBL3, UFM1, UNC13C, UNC5C, UNC5D, USP16, USP46, USP51, UTP15, UTRN, VBP1, VCAN, VWA5A, VWC2L, WDR12, WNK3, WWC2, XIAP, XK, XPNPEP1, XPR1, YES1, ZBTB6, ZBTB8A, ZC3H12C, ZDHHC2, ZFP82, ZFPM2, ZHX1, ZMAT4, ZNF365, ZNF518A, ZNF57, ZNF573, ZNF605, ZNG1E
